Gene lists read by software from the paper's tables and supplementary files (Rummagene). Names were converted to human gene symbols, whatever the organism studied; row order is not kept.

Genes (595): ABCA1 ABHD4 ABLIM1 ACP3 ACTA2 ADA ADGRG1 AFAP1L2 AFF1 AFF4 AGTRAP AKAP13 AKAP8L AKAP9 AKR1C1 AKR1D1 ALDH7A1 AMOTL1 AMT ANAPC16 ANKRD11 ANKRD36B ANKRD65 AP1S1 AP3S1 APOBEC3C APOBEC3H APOBR ARAP1 ARAP2 ARGLU1 ARHGAP10 ARHGAP23 ARHGAP26 ARHGAP31 ASCC3 ASPA ATAD3C ATF3 ATG16L2 ATP1A1 ATP5IF1 ATP6V0C AUTS2 AXL BAG1 BAMBI BAZ2A BCAS3 BCAS4 BCL11A BDNF BEX4 BIN1 BLMH BMPR2 BRD10 BRD4 BRMS1L BRWD1 C11orf68 C11orf96 C18orf21 C1QTNF6 C4B_2 CACFD1 CALD1 CALHM1 CANT1 CAPN3 CAPN5 CASK CASP6 CAST CBLB CCDC13 CCDC50 CCNK CCP110 CCS CD22 CD300A CD46 CD70 CD79B CDIP1 CEACAM1 CEACAM21 CENATAC CEP164 CEP170B CERS6 CES2 CETP CILK1 CMBL CNOT6 CORO1B COX4I1 CPSF4 CPT2 CR1 CRBN CREBBP CREBRF CSNK1E CSNK1G1 CSNK1G2 CSPG4 CSRP2 CUEDC2 CUL9 CUX1 CYFIP2 CYP4F12 DBNDD1 DCDC1 DDB2 DDIT4 DDR1 DDX54 DDX60 DENND2B DENND6B DHRS3 DIXDC1 DLG3 DLG5 DMBX1 DNAJC22 DNM2 DPYSL4 DRAXIN DSC3 DSTN DTX2 DYNC1H1 DYRK1B DZIP1 ECSCR EEFSEC EFNA5 EIF2AK4 EIF3D EMID1 ENAM ENC1 EPS8L2 ERO1B ERV3-1 ETHE1 ETV7 EXD3 EXO5 F11R FADS3 FAF1 FAM13A FAM149A FAM170B FAM174B FAM43A FAT1 FBXO42 FBXO44 FBXW5 FCGBP FCRL5 FDFT1 FEZ1 FGF11 FGR FHL2 FKBP1A FLOT1 FNIP2 FOS FOSL1 FRMD5 FRMD8 FYN GAB1 GAB3 GAMT GCSAM GDF15 GDNF GGACT GGT1 GIT1 GLIS2 GM2A GMPR GNA15 GNAQ GNG12 GNG4 GNS GOLGA1 GOLGA8B GOLGB1 GOT2 GPATCH2L GPCPD1 GPHRB GPR15LG GPR87 GRAMD1A GRAMD2B GRINA GRIP2 GRM4 GSE1 GTF2F1 GXYLT1 H1-10 H2BC11 H4C14 HACD1 HDAC5 HDLBP HERC6 HES2 HEXIM1 HEXIM2 HHAT HIC2 HOMER3 HRAS HSD17B12 ICA1 ID2 IFI44L IFIT3 IFRD1 IKBIP IL10RB IL16 IL21R IL32 INKA2 INPP1 INTU IPCEF1 IRAG2 ISG15 ITFG1 ITGA3 ITGB5 ITM2A ITPKB IZUMO4 JAG2 JDP2 KANK3 KCNJ12 KCNN3 KCTD1 KCTD11 KDM2A KDM5B KDM6A KIAA1217 KLHDC9 KLLN KPNA1 KPNA6 LAMC1 LAMP3 LCE1B LCE1C LCE1E LCN15 LDB3 LDLRAD4 LGALS9 LGR4 LIG1 LILRB1 LINGO1 LIPE LNPEP LONP2 LPCAT3 LPIN3 LPP LRP10 LRRC37A2 LSM7 LYRM9 MACF1 MAML2 MAN1B1 MAP2K2 MAP3K12 MAP3K14 MAP3K2 MAP3K5 MAPKBP1 MARK4 MAST4 MCF2L MCTP1 MDM4 MED15 MEGF6 MFGE8 MFHAS1 MIB2 MICAL2 MICALL2 MID1IP1 MKNK2 MLF2 MPG MR1 MRFAP1L1 MS4A7 MUC12 MUC13 MX1 MXI1 MYEF2 MYO1G MYO3B MYO6 MYO9B MYRF N4BP2L1 NABP1 NADSYN1 NAP1L4 NAV2 NBPF15 NCOA4 NCR3LG1 NDRG1 NEURL2 NHLRC3 NINJ1 NLRC3 NLRP1 NMT2 NOB1 NPAS1 NR3C1 NSD1 NSG1 NUDT18 NUMA1 OAS2 OAS3 ORAI3 OSBPL7 P4HA2 P4HTM PADI4 PAPLN PARP3 PCBP4 PCED1A PCLO PCMTD1 PCNX1 PCNX2 PDE1C PDE4C PDLIM1 PER1 PGPEP1 PHACTR3 PHF2 PHF3 PIK3IP1 PLA2G12A PLAAT3 PLCB2 PLCG1 PLD1 PLD3 PLEKHA4 PLEKHA8 PLTP PLXNB1 PLXNB2 PNISR POLH POLR2J2 PORCN POU2F2 PPP1R21 PPP1R37 PPP2R2C PPP2R2D PPP4R3A PRAG1 PRF1 PRICKLE2 PRICKLE3 PRKCSH PRMT2 PRRC2B PRXL2A PTAFR PTEN PTGS1 PTK7 PTPN14 PTPN22 PTPN4 PTPN6 RAB11FIP4 RAB3IP RASAL1 RBL2 RBM33 RBM38 RBMS3 RBPMS2 RCBTB2 REC8 REEP2 REV1 REXO2 RFNG RFTN1 RGL1 RGMA RGS16 RGS2 RHOC RIOK3 RNF152 RNF168 RNPEP RORA RPL12 RPL41 RPL7 RPS18 RPS3 RPS6KA1 RTL8A RUFY3 RYBP RYR2 S1PR2 S1PR4 SAMD10 SAMM50 SAMTOR SAT1 SBF1 SCGB1A1 SCHIP1 SDC1 SDF4 SEC31B SEMA6A SEMA7A SEPTIN6 SEPTIN9 SERINC5 SERPINE1 SERTAD2 SESN2 SFXN5 SH2D1A SH3BGRL SH3KBP1 SHE SHROOM2 SIDT1 SIDT2 SIGLEC10 SLC12A4 SLC15A3 SLC25A29 SLC25A34 SLC2A11 SLC2A5 SLC46A1 SLC4A11 SLC52A1 SLC60A1 SLC9B1 SLFN5 SMAD3 SMAD5 SMAD7 SNAI3 SNX29 SNX9 SORBS1 SORCS2 SOX4 SP110 SPATA7 SPECC1 SPN SPPL2B SPRY1 SPTBN1 SRGAP3 STARD3 STARD4 STIM1 STK24 STON2 SURF1 SYK SYNE3 SYTL1 TAB3 TAF3 TASL TAX1BP3 TBC1D17 TBC1D22A TBC1D2B TBC1D3 TBL1Y TBX15 TEN1 TIMD4 TKT TLE4 TLL2 TMEM140 TMEM144 TMEM168 TMEM37 TMEM45A TMEM60 TMEM91 TMPRSS11B TMPRSS3 TMTC3 TNIP3 TOM1L1 TP53I11 TP53I13 TP53I3 TPP1 TRIM2 TRIM26 TRIM38 TRIM52 TRIM56 TSLIG3C TSPAN5 TTF2 TUBB6 TUFT1 UBL7 UPK2 USP4 UTRN VAMP5 VAV2 VCF1 VEGFA VPS37B VPS37D WASHC1 WASHC2A WDR91 WFDC2 WWP1 XAF1 YPEL3 ZC3H6 ZDBF2 ZER1 ZFYVE1 ZMYM2 ZNF219 ZNF225 ZNF286A ZNF292 ZNF318 ZNF343 ZNF37A ZNF382 ZNF385A ZNF416 ZNF441 ZNF524 ZNF609 ZNF654 ZNF703 ZNF704 ZNF813 ZRSR2 ZUP1
Column: cd-22-1315_table_s1_suppst1.xlsx-Sheet1-Supplementary_Table_S1_Genes_differentially_expressed_in_Y107H_vs_WT_LCLs_in_response_to_Nutlin_24hours
Caption: RNA-seq of top genes identified in Y107H vs WT LCLs, related to Figure 2  Click here for additional data file

Genes (500): AAGAB AAMP ABCF2 ACO2 ACP2 ACSL5 ACTR3 ADAM19 ADI1 ADISSP AFG2A AHNAK AHSA1 AICDA AIFM1 ALDH16A1 ANAPC13 ANKLE1 ANLN ANP32E ANXA2 AP4B1 APEX2 APOL6 ARF1 ARF4 ARHGEF5 ARL3 ARPC1A ARPC1B ARPC5 ASF1B ASPHD2 ASPM ASXL1 ATP5F1B ATP5MC1 ATP5MC3 ATP5MF-PTCD1 ATP6V1B2 AURKB BCAR3 BCL2L15 BCS1L BID BPGM BRIP1 BRIX1 BTN1A1 BUB1B C12orf75 C17orf58 C1orf216 CABLES1 CALR CALU CAT CAVIN3 CBX6 CCDC88A CCL25 CCNA2 CCNB1 CCNE2 CCR10 CCT2 CCT5 CD109 CD52 CD63 CDC123 CDC20 CDC25B CDCA2 CDCA3 CDCA8 CDK1 CDK14 CDKN2C CEBPD CENPE CENPF CENPK CENPU CFL1 CGAS CHAF1B CHERP CISD1 CISD3 CISH CIT CKAP2L CKLF CKS2 CLEC2D CLPTM1L CLSPN CMKLR1 CMTM7 CNGA1 CNPPD1 COA4 COLGALT1 COQ2 COTL1 COX20 COX7B CREB3L2 CRELD2 CSTF2 CTTN CXCL10 CXCR3 CYB561D2 CYBB CYCS DAD1 DAGLB DAXX DCAF11 DCTPP1 DDX55 DDX56 DEPDC1 DFFB DHX38 DIPK1A DLAT DLL3 DNAJA1 DNMT1 DNPEP DPF1 DPH2 DSCC1 DTD2 DTL DTWD2 DTYMK DUSP11 DYNLL1 E2F2 E2F4 E2F8 EBNA1BP2 EDC4 EEF1E1 EEF2KMT EIF1AY EIF3J ENAH ENTPD1 ENTR1 EPB41L2 ERCC6L ERICH5 ERP44 ESCO2 ETF1 EXO1 EZH2 FABP5 FAM111B FAM184B FASTKD1 FASTKD3 FEN1 FIRRM FKBP11 FOXM1 FSD1L FXN GALE GANAB GBP1 GBP2 GCAT GCSH GFPT1 GLIPR1 GLRX2 GLRX5 GLS GNG7 GOLM1 GRIN2A GTF2H2C GTF3C6 GTPBP4 GTSE1 H1-5 H2AX H2AZ1 HDGF HINT1 HIP1 HJURP HLA-A HLA-DMB HLA-DQA2 HLA-DQB1 HLA-DRA HLA-DRB1 HLA-DRB5 HMGN3 HMMR HNRNPM HSBP1 HSD17B4 HSP90AA1 HSP90B1 HSPA8 HSPBP1 HVCN1 IDH3A IFI27 IFI30 IFT25 IGSF8 IMPA2 INF2 INO80C IRF4 ISG20 ITGB3 ITGB7 ITM2C JAKMIP1 JMJD6 KATNBL1 KCNA3 KCTD12 KCTD5 KIAA2013 KIF11 KIF14 KIF15 KIF18B KIF20A KIF2C KIFC1 KLF2 KLF6 KNTC1 KPNA2 KRAS LAGE3 LDAH LMAN2 LMNB1 LMTK2 LSG1 LSM1 LSM6 LZTR1 MAGED1 MANEA MANF MAP1LC3B2 MAX MBD4 MCM10 MCM2 MDH2 MED1 MED8 MEF2B MICOS10 MKI67 MKS1 MLKL MMUT MORF4L2 MRPL47 MRPL52 MRPS12 MRPS18C MT1E MTCH2 MTHFD1 MYB MYL6 MZB1 NAA38 NAGA NANS NCAPG NCAPG2 NDC80 NDUFA6 NDUFB2 NEFH NEK2 NGDN NIBAN3 NIFK NLN NOC2L NOD2 NOL11 NOL12 NOP16 NOP2 NPTN NSFL1C NUF2 NUP188 NUSAP1 ODC1 OIP5 OPN3 ORC6 OSM PATL1 PBK PCBD2 PDIA3 PDIA6 PDSS1 PEDS1 PFDN6 PFKM PHOSPHO2 PIGK PIMREG PITPNA PITX1 PLAAT2 PLEKHO1 PLK1 PNOC POGK POLE POLE4 POLR1C POLR2C POLR2E PPIF PPP2R5A PPP3CA PRC1 PRDX4 PRMT5 PSMB10 PSMB2 PSMB5 PSMB8 PSMC2 PSMD11 PTCHD1 PTER PTGES3 PVRIG PWP2 PYCR1 PYCR3 QSOX2 RAB5IF RABEPK RACGAP1 RAD51AP1 RANGRF RASGRP2 RBMXL1 RECQL4 RIMS3 RNASEH2A RNH1 RPA4 RPN1 RPS19BP1 RRN3 RUMY2 RWDD4 SDF2L1 SEC11C SEC13 SEC23A SEC62 SELENOT SEPHS1 SEPHS2 SETD1B SF1 SF3B4 SGO1 SGO2 SHLD2 SLBP SLC17A9 SLC20A2 SLC25A14 SLC25A22 SLC25A44 SLC26A6 SLC2A4RG SLC35A2 SLC39A7 SLC43A3 SLC45A3 SLIRP SMS SNRNP70 SNRPA1 SNRPB2 SNRPG SNX4 SOAT1 SORBS2 SPATS2L SPC24 SPC25 SPCS1 SPCS2 SRI SRM SRPRB SRSF2 SSB SSBP1 SSTR3 STAMBPL1 STARD3NL STK25 STK38L STMN1 STT3A STX7 STXBP6 SUB1 SUGP2 SURF4 SUV39H2 TBC1D4 TBCB TBL2 TBX21 TCL1A TEDC2 TFRC TICRR TIMELESS TIMM8B TK1 TMCO1 TMEM106C TMEM109 TMEM123 TMEM14A TMEM208 TMEM255A TMEM41A TMEM70 TMOD4 TOMM40L TOP2A TOR1AIP1 TPRG1 TRIP13 TROAP TSLIG3A TTC27 TTK TUBA1A TUBA1B TUBA1C TUBA4A TUBA8 TUBB2A TUBG1 TXNDC11 TXNDC17 TXNDC5 U2AF1 UAP1 UBE2C UBE2J1 UBE2S UBE2T UCHL1 UCHL3 UGDH UQCRQ USP28 VDR XBP1 XPO5 XPOT YJU2 YWHAG ZC3H7B ZFAND2B ZFP36L2 ZNF100 ZNF511 ZNF576 ZNF730 ZSCAN5A ZWINT
Column: cd-22-1315_table_s1_suppst1.xlsx-Sheet1-Unnamed_1
Caption: RNA-seq of top genes identified in Y107H vs WT LCLs, related to Figure 2  Click here for additional data file

Paper: PMC10326602
